Paper: PMC8066450
Gene lists read by software from the paper's tables and supplementary files (Rummagene). Names were converted to human gene symbols, whatever the organism studied; row order is not kept.

Column: toxics-09-00070.nxml--Gen_ID
Caption: repair, mitochondria, and miscellaneous. The results of the top 25 annotations are presented in **Table 3**  Top 25 annotations for the gene ontology of differentially expressed unigenes in loggerhead turtle erythrocytes from the Gc–Gs1, Gs1–Gs5, and Gc–Gs5 comparisons. Upregulated genes (≥1 fold) and downregulated genes (≤−1 fold, p-value < 0.01) are shownCL8320.Contig19_AllATG5GDP1HEX_AMAMBAP4B1GALNSUHRF2ATP13AMSTO1ZNF280DPHF20LZC3H7APIAS2SOX6CL2659.Contig5_AllZDHHC16KPNA6CEP250SLC38A9SPATAN1MFFCL1836.Contig1_All
Genes (15): ZNF280D, MSTO1, ATG5, SLC38A9, UHRF2, PIAS2, AP4B1, ZDHHC16, ATP13A1, GALNS, CEP250, KPNA6, SOX6, MFF, ZC3H7A

Column: toxics-09-00070-s001.xlsx-Table_S5-Unnamed_2
Caption: Click here for additional data file
Genes (62): GEN1, ENGASE, SLC37A3, CTBP1, DNAJC17, SPTAN1, ZDHHC16, WDR81, SOX6, TMCO6, RTCB, ARHGAP20, HPS1, RPLP2, SLC43A3, RO60, MSTO1, GPD1, KPNA6, GIPC1, ARL13B, AP4B1, RNF38, FBXO4, SAMD9, FAM3A, UHRF2, CERS5, CEP250, UBR4, MBD1, ZBTB49, TRMT10C, HNRNPA2B1, ZC3H7A, ATG5, SLC38A9, HEATR1, PIAS2, ITGAX, ATP13A1, NKTR, GALNS, USP20, GGN, KEL, HNRNPH1, ZC3H7B, CNST, MFF, PHF20L1, EIF4E, SEMA3F, MAN2B1, PMFBP1, MKNK1, BRD1, RBM33, LUZP2, EXOC3L1, DCUN1D2, ZNF280D
